Source: Rummagene, which extracts columns of genes from supplementary tables. Genes are given as human symbols even where the study used another organism, and not in the table's order.

Genes (10): ADD1 ADD2 ANK1 DMTN EPB41 GAPVD1 GYPA LPIN2 SLC4A1 WNK1
Column: 1559-0275-10-1.nxml--Gene_name
Caption: Consistent with a majority of TiO2-enrichment based global mammalian phosphoproteomic studies, 79% (4**1**)  Highly phosphorylated proteins identified in RBC membrane ghostsANK1GYPAADD1ADD2EPB41EPB49SPTB1SLC4A1YA047GAPVD1LPIN2WNK1

Paper: PMC3558407
